Paper: PMC6387402
Source: Rummagene, which extracts columns of genes from supplementary tables. Genes are given as human symbols even where the study used another organism, and not in the table's order.

Column: ijms-20-00678.nxml--DUSP
Caption: in the regulation of T cells and in the differentiation of T helper subsets (**Table 1**)  Roles of DUSPs in T cellsTh1DUSP1DUSP4DUSP5DUSP10DUSP14DUSP16DUSP22
Genes (7): DUSP1, DUSP5, DUSP4, DUSP22, DUSP10, DUSP14, DUSP16
